Gene lists read by software from the paper's tables and supplementary files (Rummagene). Names were converted to human gene symbols, whatever the organism studied; row order is not kept.

Genes (346): ABRACL, ACTB, AGR2, AKAP7, AKR1B1, ALDH1A1, ALDH7A1, AMBP, ANP32A, ANP32B, ANP32E, ANXA2, ANXA4, APOC1, APOE, APP, ARL6IP1, ARLN, ASPH, ATP1A1, ATP1B1, ATP5MC2, B2M, BAZ2B, BBLN, BEX1, BIRC5, BNIP3, BRD8, BTG1, CA4, CADM1, CALB1, CALB2, CALD1, CALM1, CALM2, CBX5, CCDC34, CCDC50, CCDC88A, CCN2, CCNB1, CCND1, CCND2, CCT5, CD24, CDC42EP3, CDH1, CDK5RAP3, CDKN1C, CENPF, CENPU, CENPV, CFAP298, CFL1, CFTR, CHD7, CHGA, CIAO2B, CKB, CKS2, CLDN4, CLDN6, CLSPN, CLU, CNBP, COA3, COL18A1, COMMD4, COX6A1, CPA2, CPE, CRYBA2, CSPP1, CSRP2, CSTB, CXXC5, CYP51A1, DECR1, DEK, DLK1, DNAJC9, DNMT1, DSP, DSTN, DUT, DYNLL1, ECE1, EEF1A1, EEF2, EID1, EIF3E, ENC1, EPB41L2, EPCAM, ERH, ETFB, EXOSC8, EZH2, EZR, FGB, FILIP1L, FN1, FOS, FRMD4A, FTH1, GABARAPL2, GFRA3, GGCT, GGH, GMNN, GNAS, GOLM1, GPC3, GSTA1, GSTA4, GSTM3, GSTO1, GSTP1, H2AZ1, H2AZ2, H4C3, HACD3, HMGA1, HMGB1, HMGB2, HMGB3, HMGN2, HNRNPA2B1, HNRNPA3, HNRNPD, HNRNPF, HNRNPH3, HNRNPM, HNRNPU, HP1BP3, HSP90AA1, HSPA8, HSPH1, ID1, ID2, ID3, IDH2, IFI6, IGF2, IGFBP3, IGFBP7, INS, ITGB1, KIF20B, KLF5, KPNB1, KRT18, KRT19, KRT8, KTN1, LAMB1, LAPTM4A, LBR, LDHB, LGALS3, LRRFIP1, LSAMP, LSM3, LSM4, MACROH2A1, MAD2L1, MAGED1, MAP1B, MCM3, MCM4, MCM7, MDH1, MEIS2, MEST, MGST1, MIF, MIS18BP1, MKI67, MPC2, MPHOSPH10, MRPS6, MRS2, MTDH, MYL12A, MYL12B, MYL6, MYO10, MYO1B, NAE1, NAP1L1, NASP, NDUFB5, NDUFB8, NEUROD1, NOP53, NOP58, NTS, NUCKS1, NUSAP1, ONECUT1, PAICS, PAPSS1, PARP1, PCLAF, PCNA, PDE3A, PDHA1, PDLIM1, PFN1, PFN2, PGRMC1, PHGDH, PIK3R1, PKM, PLIN2, PPIA, PPM1G, PPP1R1A, PRC1, PROX1, PRSS23, PRXL2A, PSIP1, PSMB5, PSMD14, PTMA, PTTG1, RAB11FIP1, RAB34, RAB3B, RAD21, RAMP1, RAN, RANBP1, RARRES2, RBBP7, RBP1, RBPJ, RFC1, RNASEH2C, ROCK1, RPL10, RPL12, RPL14, RPL22, RPL23, RPL24, RPL26, RPL34, RPL37A, RPL6, RPS15A, RPS20, RPS25, RPS27A, RRBP1, RRM2, S100A10, S100A6, SAE1, SAT1, SAT2, SCG2, SCG3, SCG5, SCGN, SELENOW, SERINC5, SERPINA1, SERPINA5, SERPINF1, SET, SFPQ, SIVA1, SLC4A4, SMARCA1, SMC2, SMC3, SMC4, SNRPB, SNRPD1, SNRPD3, SORD, SOX4, SOX9, SPDL1, SPINK1, SPINT2, SPP1, SRRM1, SRRT, SRSF2, SRSF3, SRSF7, SRSF9, SSR4, SSRP1, STARD10, STAT1, STMN1, STMN2, SUPT16H, SVIL, SYNE2, TCEAL9, TCIM, TERF2IP, TIA1, TM4SF1, TM4SF4, TMBIM6, TMEM59, TMPO, TMSB15A, TMSB4X, TOP2A, TPM1, TPX2, TRA2B, TSPAN13, TSPAN3, TTR, TTYH1, TUBA1A, TUBA1B, TUBB3, TUBB4B, TXN, TYMS, U2AF1, UBE2C, UBE2L3, UBE2T, UBXN4, USP1, VCAN, WASF3, WWTR1, XRCC5, XRCC6, YWHAB, ZCRB1, ZFP36L1, ZKSCAN1
Column: NIHMS1640257-supplement-1640257_SuppData1.xlsx-markers_S5_non-Unnamed_5
Caption: cells from every time point into populations (Fig. 1a, c, data QC summary in **Supplementary Data 1**)

Genes (727): A1CF, ABCC8, ACIN1, ACOT13, ACVR1C, ADSL, AHCY, ALDH1A1, ALDH7A1, ALDOA, AMBP, ANKRD26, ANKRD36, ANKS1B, ANP32B, ANP32E, ANTXR2, ANXA2, ANXA4, ANXA5, ANXA7, APLP2, APOA2, APOC1, APOE, APP, ARFGEF3, ARID4B, ARL16, ARLN, ARPC4, ARPC5, ASPH, ATP1A1, ATP1B1, ATP2B1, ATP5MC1, ATP5MC2, ATP5MG, ATP6AP2, ATP6V0B, ATP6V0C, ATP6V1D, ATP6V1F, ATRAID, B2M, BACE1, BASP1, BAZ2B, BBLN, BNIP3, BORCS7, BPHL, BRD4, BTBD17, BTF3, BTG1, C12orf75, C22orf42, C7, CACNA2D1, CADM1, CADM2, CADPS, CALB2, CALCOCO2, CALD1, CALM1, CALM3, CALR, CALU, CAMLG, CANX, CAPZB, CAST, CBFA2T2, CBX3, CCDC28B, CCDC50, CCDC88A, CCND1, CCNI, CCT6A, CCT8, CD164, CD320, CD46, CD59, CD63, CD74, CDC42EP3, CDH1, CDK4, CDK5RAP3, CDKAL1, CDKN1C, CEP57, CFAP298, CFL1, CHD2, CHD7, CHGB, CHRNA3, CHST9, CIRBP, CISD1, CKB, CLGN, CNBP, CNN3, CNPY2, COL18A1, COMMD6, COPS5, COPS9, COTL1, COX5A, COX6C, COX7C, COXFA4, CPA2, CPE, CRELD2, CRH, CRISPLD1, CRYBA2, CSDE1, CSNK1A1, CSPP1, CSTB, CTNNA1, CXCL12, CYP51A1, DAAM1, DACH1, DBI, DBN1, DCAF13, DCC, DCTPP1, DCX, DDC, DDOST, DDX5, DEK, DEPP1, DGUOK, DHRS7, DHX36, DLK1, DMAC1, DNAJA1, DNAJA2, DNAJB11, DNAJC10, DNAJC12, DNAJC3, DSP, DST, DYNC1H1, DYNC2I1, EAPP, ECE1, ECH1, EDF1, EEF1A1, EEF1D, EEF1G, EID1, EIF1, EIF2S3, EIF3D, EIF3E, EIF3H, EIF3I, EIF3L, EIF4A2, EIF4A3, EIF4EBP1, EIF5B, ELL2, EMC7, ENAH, ENC1, ENO1, ENO2, ENY2, EPCAM, ERGIC3, ERLEC1, ERLN, ERO1B, ERP29, ETS2, EZR, F10, FABP7, FAHD1, FAM162A, FAM50A, FDFT1, FEV, FH, FKBP11, FKBP2, FN1, FOS, FOXA2, FOXP1, FTH1, FTL, FUBP1, FUS, FXYD3, FYRD1, GAL, GAPDH, GAS2L3, GAST, GC, GCA, GCG, GCH1, GCK, GCNT1, GDAP1, GFRA3, GHRL, GMNN, GNAL, GNAS, GNL3, GOLGA4, GPAT4, GPBP1, GPI, GSTP1, H2AJ, H2AZ2, H3-3B, H4C3, HADH, HAP1, HDAC2, HDDC2, HEPACAM2, HHEX, HIGD1A, HILPDA, HIPK2, HMGA2, HMGB1, HMGB3, HMGN1, HNRNPA0, HNRNPA1, HNRNPA2B1, HNRNPDL, HNRNPH1, HNRNPH3, HNRNPK, HNRNPM, HNRNPR, HNRNPU, HP1BP3, HPN, HSP90AA1, HSP90B1, HSPA5, HSPD1, HSPE1, HTATSF1, ID2, IDI1, IFI6, IFT81, IGF2, IGFBP3, IGFBP5, ILF3, IMPDH2, INA, INS, ISL1, ITGB1, ITM2B, ITM2C, JMJD1C, JUN, KAT6B, KCNK16, KCNK17, KCTD12, KDELR1, KDM1A, KDM5B, KHDRBS1, KIF5C, KLC1, KMT2E, KMT5B, KRR1, KRT18, KRT19, KRT8, KRTCAP2, LAMB1, LAPTM4A, LAPTM4B, LARP7, LARS1, LDHA, LDHB, LMAN1, LMAN2, LRPAP1, LRRFIP1, LTA4H, LUC7L, LUC7L3, MACROH2A1, MAFB, MAN1A1, MANF, MAP1B, MARCHF6, MARCKS, MATR3, MCFD2, MDH2, MDK, MED28, MED4, MESD, MEST, METTL5, MGST3, MID1IP1, MIF, MIMS2, MLF1, MLLT11, MLXIPL, MMADHC, MPHOSPH10, MPHOSPH8, MRFAP1, MRPS16, MRPS26, MTCH2, MTF2, MYDGF, MYEF2, MYH10, MYL12A, MYL6, MYO10, MYO1B, MYO6, NACA, NAP1L1, NASP, NBEA, NCBP2, NDFIP1, NDUFAB1, NDUFB6, NDUFB8, NDUFS8, NEFM, NEUROG3, NHP2, NIPBL, NKAP, NKTR, NKX2-2, NME4, NOLC1, NONO, NOP53, NPC2, NPM1, NRDC, NREP, NUCB2, NUCKS1, NUCLEOLIN, NUDC, ODC1, ODF2L, ONECUT2, OS9, OSTC, OTULINL, PABPC1, PAFAH1B3, PAICS, PAPOLA, PAPPA2, PAPSS1, PARP1, PAX4, PAX6, PBXIP1, PCBD1, PCNT, PCP4, PCSK1, PCSK1N, PCSK2, PDCD4, PDE3A, PDHB, PDIA3, PDIA4, PDIA6, PDX1, PDZRN3, PEBP1, PEG10, PEMT, PERP, PFDN5, PFKP, PGD, PGLS, PHB2, PHGDH, PHIP, PHLDA1, PHPT1, PIK3R1, PKIB, PKM, PLCB4, PLCE1, PLD3, PLEKHA1, PLIN2, PLOD2, PLPP5, PLXNA2, PNISR, PNN, PPA1, PPDPF, PPIB, PPP1R1A, PPP4R2, PRDX1, PRDX4, PRDX5, PRDX6, PRKAR1A, PROX1, PRPF40A, PRRC2C, PRSS23, PRXL2A, PSIP1, PSMA1, PSMA2, PSMA4, PSMB4, PTGES3, PTHLH, PTMA, PTPRF, QPCT, QPRT, RAB1A, RABAC1, RACK1, RAD21, RAD23B, RAN, RAP1GAP2, RB1CC1, RBM5, RBM6, RBMX, RBMX2, RBP4, RBPJ, RCN2, RDH11, REEP5, REXO2, RFX3, RGS16, RGS4, RHOBTB3, ROCK1, RPAIN, RPL10, RPL10A, RPL12, RPL13, RPL14, RPL15, RPL17, RPL19, RPL22, RPL23, RPL23A, RPL24, RPL26, RPL27, RPL27A, RPL28, RPL29, RPL30, RPL31, RPL32, RPL34, RPL35, RPL35A, RPL37, RPL38, RPL4, RPL5, RPL6, RPL7A, RPLP0, RPLP1, RPLP2, RPN1, RPN2, RPS11, RPS12, RPS13, RPS14, RPS15A, RPS16, RPS19, RPS2, RPS20, RPS21, RPS23, RPS24, RPS25, RPS29, RPS3A, RPS4X, RPS4Y1, RPS5, RPS6, RPS7, RPS8, RPS9, RRBP1, RTF1, RTN4, RTRAF, RUFY3, RUVBL1, S100A10, S100A6, SAT1, SAT2, SCD, SCG2, SCG3, SCG5, SCGN, SCP2, SDF2L1, SDHC, SEC11A, SEC11C, SELENOF, SELENOK, SELENOW, SEPTIN7, SERBP1, SERF2, SERINC1, SERP1, SERPINA1, SERPINA5, SERPINF1, SEZ6L, SF3B1, SF3B5, SFPQ, SFRP1, SINHCAF, SIVA1, SLC25A36, SLC25A5, SLC30A8, SLC35B1, SLC4A4, SLC7A2, SMARCA5, SMARCC1, SMARCE1, SMC2, SMC4, SMIM10L1, SMIM5, SNRPB, SNRPC, SNRPD2, SORD, SOX11, SOX4, SOX9, SPATS2L, SPCS3, SPINK1, SPINT2, SRI, SRP19, SRP9, SRRM1, SRRM2, SRSF3, SSR2, SSR3, SSR4, SSRP1, SST, SSTR2, SSU72, ST13, ST6GALNAC5, STARD10, STAT1, STC1, STMN1, STMN2, STRBP, SUMO2, SUPT16H, SURF4, SYAP1, SYNCRIP, SYT13, SYT4, TACC2, TAF1D, TBCA, TCEAL4, TCEAL9, TDG, TDO2, TENT5A, TERF2IP, TFPI2, TIA1, TKT, TM4SF1, TM4SF4, TM7SF2, TMBIM6, TMED10, TMED2, TMED3, TMED4, TMED9, TMEM123, TMEM141, TMEM176A, TMEM176B, TMEM59, TMEM9, TMF1, TMSB10, TMSB4X, TMX4, TOMM5, TOMM6, TOP1, TPD52, TPI1, TPM1, TPM4, TPR, TPT1, TRAPPC5, TSC22D1, TSPAN1, TSPAN13, TSPAN2, TSPAN3, TSPAN7, TTC1, TTLL7, TTR, TTYH1, TUBA1A, TUBA4A, TUBB2B, TUBB3, TUSC3, TXN, TXNDC12, U2SURP, UBB, UBL5, UGDH, USP47, VDAC1, VIM, VKORC1, VTN, WASF3, WDR45B, WFDC2, WSB1, WWTR1, XBP1, XRCC5, XRN2, YIF1A, YTHDC1, YWHAB, YWHAZ, ZFHX3, ZKSCAN1, ZMYND8, ZNF146, ZNF292, ZNF326, ZNF395, ZNF706
Column: NIHMS1640257-supplement-1640257_SuppData1.xlsx-markers_S5_endo-Unnamed_5
Caption: cells from every time point into populations (Fig. 1a, c, data QC summary in **Supplementary Data 1**)

Genes (388): ACVR1C, ALDH1A1, AMBP, ANP32A, ANP32B, ANP32E, ANXA2, APEX1, APLP2, APOC1, APP, ARF5, ARGLU1, ARID4B, ARL3, ARL6IP1, ARPC5, ATP1A1, ATP2B1, ATP5F1E, ATP5IF1, ATP5MC2, ATP5MG, ATP5MK, ATP6V0B, ATP6V0C, ATP6V1G1, B2M, BASP1, BAZ1B, BBLN, BEX1, BEX2, BTF3, BTG1, CALB2, CALD1, CALM1, CBX1, CBX3, CBX5, CCDC34, CCDC88A, CCT3, CDK4, CENPF, CHGA, CHGB, CLU, CNBP, CNPY2, COX5A, COX6A1, COX7A2, COX8A, COXFA4, CPE, CRYBA2, DAAM1, DBI, DDC, DDX24, DEK, DLK1, DNAJC12, DNAJC8, DNMT1, DSP, DUSP1, DYNC1I2, DYNLL1, DYNLRB1, DYNLT1, EEF1A1, EEF1B2, EEF1D, EEF1G, EEF2, EID1, EIF3A, EIF3E, EIF3H, EIF3L, EIF4A2, ENO1, EPCAM, ERH, ERO1B, EZR, FBL, FKBP2, FNBP1L, FOXA2, FTH1, FUS, GABARAP, GABARAPL2, GCG, GNAS, GPC3, GSTA1, GSTP1, H2AZ1, H2AZ2, H3-3B, H4C3, HACD3, HDGF, HES1, HMGA1, HMGB1, HMGB2, HMGN1, HMGN2, HMGN3, HNRNPA0, HNRNPA1, HNRNPA2B1, HNRNPA3, HNRNPC, HNRNPD, HNRNPDL, HNRNPH1, HNRNPH3, HNRNPK, HNRNPM, HNRNPR, HNRNPU, HP1BP3, HSPA5, HSPA8, HSPD1, HTATSF1, ID2, IFI6, ILF2, ILF3, INS, ITGB1, ITM2B, JUN, KCNK17, KHDRBS1, KIF5C, KRT18, KRT19, KRT8, LAPTM4A, LARP7, LDHB, LRRFIP1, LSM4, LSM7, LTAP1, MAFB, MAN1A2, MANF, MAP1B, MATR3, MDK, MGST3, MIF, MLEC, MRFAP1, MRPS21, MTDH, MYL12A, MYL12B, NACA, NAP1L1, NASP, NDUFA13, NDUFA3, NDUFAB1, NDUFB1, NDUFB2, NDUFB8, NEFM, NEUROD1, NHP2, NICOL1, NONO, NOP10, NOP53, NOP56, NOP58, NPC2, NPM1, NUCB2, NUCKS1, NUCLEOLIN, OCIAD2, ODC1, PA2G4, PABPC1, PAPOLA, PARP1, PCBD1, PCSK1N, PEBP1, PFN1, PLD3, PNN, PPIA, PPIB, PPIG, PPP1R1A, PRDX1, PRDX5, PRDX6, PRKAR1A, PRXL2A, PSAP, PSIP1, PSMA2, PSMA4, PSMB5, PTMA, QDPR, QPRT, RAB11A, RAB2A, RAB3B, RABAC1, RACK1, RAN, RANBP1, RBMX, RBP1, RCN2, REXO2, RFC1, ROMO1, RPAIN, RPL10, RPL10A, RPL11, RPL12, RPL13, RPL13A, RPL14, RPL15, RPL18, RPL18A, RPL19, RPL22, RPL23, RPL23A, RPL24, RPL26, RPL27, RPL27A, RPL28, RPL29, RPL30, RPL31, RPL32, RPL34, RPL35, RPL35A, RPL36, RPL37, RPL37A, RPL38, RPL39, RPL4, RPL41, RPL5, RPL6, RPL7A, RPL8, RPLP0, RPLP1, RPLP2, RPS11, RPS12, RPS13, RPS14, RPS15, RPS15A, RPS16, RPS19, RPS2, RPS20, RPS21, RPS23, RPS24, RPS25, RPS27, RPS27A, RPS28, RPS29, RPS3A, RPS4X, RPS4Y1, RPS5, RPS6, RPS7, RPS8, RPS9, RPSA, RRBP1, RSL1D1, RTF1, RTN4, S100A10, S100A6, SARAF, SAT1, SCAND1, SCG2, SCG3, SCG5, SCGN, SEC11A, SEC11C, SEC61B, SEC61G, SEC62, SELENOH, SELENOW, SERBP1, SERF2, SET, SFPQ, SMARCC1, SMARCE1, SMC2, SMC3, SMC4, SNRPB, SNRPD1, SNRPD2, SNRPE, SNRPF, SOD1, SPINT2, SRP19, SRRM1, SRSF2, SRSF3, SRSF5, SSBP1, SSR4, SSRP1, STARD10, STMN2, SUMO2, SUPT16H, SYNCRIP, TAF1D, TBCA, TBCB, TCEAL4, TERF2IP, TMA7, TMEM256, TMEM258, TMEM59, TMSB4X, TOMM6, TPI1, TPM4, TPT1, TTR, TUBA1A, TUBA1B, TUBB2B, TUBB3, U2AF1, U2SURP, UBA52, UBB, UBC, UBXN4, UCHL1, UQCR11, UQCRQ, VIM, XRCC5, XRCC6, XRN2, YBX1, YTHDC1, ZFP36L1, ZFP36L2, ZKSCAN1, ZNHIT1
Column: NIHMS1640257-supplement-1640257_SuppData1.xlsx-markers_S6_lo-Unnamed_5
Caption: cells from every time point into populations (Fig. 1a, c, data QC summary in **Supplementary Data 1**)

Genes (139): ACTG1, ACVR1C, AKAP12, ALDH1A1, APLP1, APOA2, ARFGEF3, ARID4B, BASP1, BBLN, BTBD17, C12orf75, CALB2, CALR, CANX, CCT3, CD24, CD63, CDC42EP3, CDKN1C, CFAP298, CHD4, CLU, CNPY2, COTL1, COX8A, CXCL12, DDC, DDX5, DEPP1, DHX36, DLK1, DNAJC12, DSP, DYNLL1, EPCAM, ERO1B, ERP29, FAM32A, FEV, FKBP2, GCG, GNAS, HADH, HMGB3, HNRNPA2B1, HNRNPD, HNRNPH1, HSP90AA1, HSP90B1, HSPA5, HSPA8, HTATSF1, IGF2, INS, ISL1, ITGB1, ITM2B, KPNB1, KRT19, MAFB, MANF, MAP1B, MARCKSL1, MESD, MTDH, MYDGF, MYH10, NEFM, NICOL1, NPC2, NUCB2, OCIAD2, PCP4, PCSK1N, PCSK2, PDIA3, PDIA6, PLD3, PLXNA2, PPIB, PPP1R1A, PRDX4, PRRC2C, PRXL2A, PSAP, PTOV1, PTTG1IP, PYY, REXO2, RNF8, RPL26, RPL38, RPLP2, RPN2, RPS20, RPS3, RPS7, RPSA, RRBP1, RTN4, RYBP, SAT1, SCG2, SCG3, SCG5, SCGN, SEC11C, SERPINI1, SET, SEZ6L2, SLC30A8, SLC3A2, SLC7A2, SLC7A8, SMC2, SNRPD2, SOX4, SPINK1, SPINT2, SSR4, STMN1, STMN2, SURF4, TBCA, TMED3, TMSB4X, TMX4, TSPAN1, TTR, TUBA1A, TUBB3, TUSC3, TXNDC12, UQCRB, VKORC1, XBP1, XRCC5, YWHAB
Column: NIHMS1640257-supplement-1640257_SuppData1.xlsx-markers_S6_endo-Unnamed_5
Caption: cells from every time point into populations (Fig. 1a, c, data QC summary in **Supplementary Data 1**)

Genes (111): ANP32B, ANP32E, ANXA1, ANXA2, APOC1, ARLN, ARPC2, ARPC5, ATP1A1, BAZ1B, BCLAF1, BEX1, BEX3, C19orf33, CBX5, CD24, CD63, CD9, CENPF, CENPV, CKB, CLDN4, CLDN7, CSDE1, CSTB, CYB5A, DNMT1, DSTN, EZR, FOS, FTL, GSTP1, H2AZ2, HEBP2, HMGA1, HMGB2, HMGB3, HMGN2, HNRNPA2B1, HNRNPH3, HNRNPM, HNRNPU, IGFBP5, IGFBP7, ILF3, INS, IQGAP1, ITM2B, ITM2C, JUN, KLF5, KLF6, KRT18, KRT19, KRT7, KRT8, LMO7, LUC7L3, MAGED2, MARCKSL1, MIF, MYL12A, MYL12B, MYL6, NAP1L1, NASP, NOP56, NUCLEOLIN, ODC1, PDLIM1, PERP, PNN, PNRC1, PRDX5, PRDX6, PSIP1, PTPN13, PTPRF, RALBP1, RBP1, RCN2, RNF7, RRBP1, S100A10, S100A11, S100A13, S100A14, S100A16, S100A6, SAT1, SELENOH, SERF2, SFPQ, SLK, SMARCA5, SOX2, SPATS2L, SPINK1, SPINT2, STMN1, TAC3, TMSB10, TMSB15A, TMSB4X, TOP2A, TPM1, TUBA1B, VAMP8, VIM, YBX3, ZFP36L2
Column: NIHMS1640257-supplement-1640257_SuppData1.xlsx-markers_S6_non-Unnamed_5
Caption: cells from every time point into populations (Fig. 1a, c, data QC summary in **Supplementary Data 1**)

Genes (393): ACIN1, ACTB, ACTG1, ACVR1C, ALDH1A1, ANP32A, ANP32B, ANP32E, ANXA1, ANXA2, APEX1, APLP2, ARGLU1, ARL3, ARPC2, ASPH, ATF4, ATP2B1, ATP5F1E, ATP5IF1, ATP5MC2, ATP5PO, ATP6V0B, B2M, BAZ1B, BAZ2B, BCLAF1, BEX1, BEX2, BTF3, C11orf58, C12orf57, CALB2, CALD1, CALM1, CAPZB, CAST, CBX1, CBX3, CCAR1, CCT2, CD24, CD63, CENPF, CHGA, CHGB, CIRBP, CLDN4, CLU, CNBP, CNPY2, COX7A2, COX8A, COXFA4, CPE, CRYBA2, CSDE1, CST3, CUTA, DDX17, DDX24, DDX46, DEK, DLK1, DNAJA1, DNAJC8, DNMT1, DYNLRB1, EEF1A1, EEF1B2, EEF1D, EEF1G, EEF2, EID1, EIF3E, EIF3H, EIF4G2, EMC10, ENO1, ERH, ERP29, ETFB, EZR, FBL, FKBP2, FOS, FTH1, FTL, FUS, GABARAP, GCG, GNAS, GNG5, GOLGA4, GSTP1, H2AZ1, H3-3B, H4C3, HDAC2, HES1, HMGB1, HMGB2, HMGN1, HMGN2, HMGN3, HNRNPA1, HNRNPA2B1, HNRNPA3, HNRNPC, HNRNPD, HNRNPDL, HNRNPH1, HNRNPH3, HNRNPK, HNRNPM, HNRNPR, HNRNPU, HP1BP3, HSP90AA1, HSP90AB1, HSPA5, HSPD1, HSPE1, HTATSF1, ID2, ID3, IER2, IFI6, ILF2, ILF3, INS, ISL1, ITM2C, JTB, KHDRBS1, KIF5C, KLF6, KPNB1, KRT18, KRT19, KRT8, LARP7, LDHB, LRPAP1, LRRFIP1, LSM4, LSM7, MAFB, MANF, MAP1B, MARCKS, MARCKSL1, MATR3, MDK, MICOS10, MIF, MORF4L1, MPHOSPH10, MYL12A, MYL12B, NACA, NAP1L1, NASP, NDUFA1, NDUFA13, NDUFB11, NDUFB2, NDUFB8, NEFM, NEUROD1, NFKBIA, NIPBL, NME1, NOP10, NOP53, NOP56, NOP58, NPC2, NPM1, NUCB2, NUCKS1, NUCLEOLIN, OCIAD2, OST4, PA2G4, PABPC1, PAPOLA, PARP1, PCBP2, PCM1, PCSK1N, PDIA6, PEBP1, PERP, PFN1, PHPT1, PNN, PPIA, PPIB, PPIG, PPP1R15A, PPP1R1A, PRDX1, PRDX4, PRDX5, PRDX6, PRPF38B, PRPF40A, PRXL2A, PSAP, PSMA2, PSMA4, PTGES3, PTMA, PTTG1IP, QDPR, QPRT, RAB2A, RAB3B, RABAC1, RACK1, RAD21, RAN, RANBP1, RBM3, RBM39, RBMX, REXO2, RPL10, RPL10A, RPL11, RPL12, RPL13, RPL13A, RPL14, RPL15, RPL18, RPL19, RPL22, RPL23, RPL23A, RPL24, RPL26, RPL27, RPL27A, RPL28, RPL29, RPL30, RPL31, RPL32, RPL34, RPL35, RPL35A, RPL36, RPL37, RPL37A, RPL38, RPL4, RPL41, RPL5, RPL6, RPL7A, RPL8, RPLP0, RPLP1, RPLP2, RPS11, RPS12, RPS13, RPS14, RPS15, RPS15A, RPS16, RPS19, RPS2, RPS20, RPS21, RPS23, RPS24, RPS25, RPS27A, RPS29, RPS3, RPS3A, RPS4X, RPS4Y1, RPS5, RPS6, RPS7, RPS8, RPS9, RPSA, RSL1D1, RSRC2, RTF1, RTN4, S100A10, S100A6, SARAF, SARNP, SAT1, SCAF11, SCAND1, SCG2, SCG3, SCG5, SCGN, SEC11C, SEC61B, SEC62, SELENOH, SEPTIN7, SERBP1, SET, SF3B1, SFPQ, SLC25A3, SLC25A5, SMARCA2, SMARCA5, SMARCC1, SMARCE1, SMC2, SMC3, SMC4, SMDT1, SNRPB, SNRPC, SNRPD1, SNRPD2, SNRPD3, SNRPE, SNRPF, SOX4, SPINT2, SRRM1, SRSF3, SRSF5, SSB, SSBP1, SSR4, SSRP1, STARD10, STMN1, STMN2, SUB1, SUMO2, SUPT16H, SYNCRIP, SYNE2, TAF7, TBCA, TCEAL4, TCEAL9, TERF2IP, TMED3, TMEM176B, TMEM258, TMEM59, TMSB10, TMSB4X, TOMM6, TOP2A, TPI1, TPM1, TPM4, TPR, TPT1, TTR, TUBA1A, TUBA1B, TXN, U2AF1, U2SURP, UBB, UBXN4, UCHL1, UPF3B, UQCR11, UQCRQ, VKORC1, XRCC5, XRCC6, XRN2, YBX1, YTHDC1, YWHAE, YWHAZ, ZC3H13, ZFP36L1, ZKSCAN1, ZNF326, ZRANB2
Column: NIHMS1640257-supplement-1640257_SuppData1.xlsx-markers_S7_lo-Unnamed_5
Caption: cells from every time point into populations (Fig. 1a, c, data QC summary in **Supplementary Data 1**)

Genes (391): ABRACL, ACTA2, ACTB, ACTG1, AGR2, AGR3, AKAP12, ALDH7A1, AMBP, ANP32B, ANP32E, ANXA1, ANXA2, ANXA4, AP2S1, APLP2, APOE, APP, ARF1, ARF5, ARL6IP1, ARLN, ARPC1B, ARPC2, ARPC3, ASAH1, ASPM, ATF3, ATF4, ATP1A1, ATP1B1, ATP5PD, B2M, BAZ1B, BCAP31, BEX1, BEX3, BIRC5, BRD8, BTF3, C12orf57, CA4, CADM1, CALB1, CALD1, CALM1, CALM2, CALR, CALU, CAST, CBX1, CBX3, CBX5, CCDC34, CCDC88A, CCNB1, CCND1, CCND2, CCNL1, CCT5, CD24, CD55, CD59, CD63, CD9, CDH11, CDKN1C, CENPE, CENPF, CENPU, CFTR, CHD7, CKAP2, CKS2, CLDN4, CLDN7, CLSPN, CLTA, CLU, CNN3, CNPY2, COL1A1, COL1A2, COL3A1, COL5A2, COX4I1, COX5B, COX7C, CSPP1, CST3, CSTB, CXCL12, CXCL14, DBI, DCN, DECR1, DEK, DLGAP5, DLK1, DMKN, DNAJB1, DNMT1, DSC2, DSG2, DST, DSTN, EGR1, EHF, EID1, EIF1, ELF3, EPCAM, ERP29, ETFB, EXOSC8, EZH2, EZR, FILIP1L, FN1, FOS, FOSB, FRZB, FTL, FUBP1, FUS, FXYD3, GCC2, GGCT, GMNN, GNAS, GOLGA4, GPC3, GSTA1, GSTO1, GSTP1, GUK1, H2AZ1, H2AZ2, H4C3, HACD3, HADHA, HDLBP, HEBP2, HELLS, HES1, HMGA1, HMGA2, HMGB1, HMGB2, HMGB3, HMGN2, HMGN3, HNRNPA0, HNRNPA1, HNRNPA2B1, HNRNPD, HNRNPDL, HNRNPH1, HNRNPH3, HNRNPM, HNRNPR, HNRNPU, HOPX, HP1BP3, HSPA5, HSPH1, HTATSF1, ID1, ID2, ID3, IER2, IFI6, IFITM3, IGF2, IGFBP3, IGFBP5, IGFBP7, IL6ST, ILF2, ILF3, IQGAP1, ITM2B, ITM2C, JPT1, JTB, JUN, KIF15, KIF20B, KLF5, KLF6, KPNB1, KRT13, KRT17, KRT18, KRT19, KRT4, KRT8, LAMB1, LAPTM4A, LAPTM4B, LBR, LDHB, LGALS1, LGALS3, LIMCH1, LMO7, LSM4, LSM5, LUM, MAP1B, MARCKSL1, MATR3, MCL1, MDK, MEIS2, MEST, MIS18BP1, MKI67, MRFAP1, MYH10, MYL12A, MYL12B, MYL6, MYL9, MYLK, MYO10, MYO1B, NAP1L1, NASP, NDUFA1, NDUFB9, NFKBIA, NPC2, NREP, NUCKS1, NUSAP1, ONECUT1, OST4, OSTC, PAPOLA, PARP1, PCLAF, PDCD4, PDLIM1, PERP, PFN1, PHACTR2, PHGDH, PLIN2, PLK2, PMAIP1, POSTN, PPDPF, PPIB, PPP1R12A, PPP1R15A, PRC1, PRDX4, PRDX5, PSAP, PSIP1, PSMA5, PSMA7, PSME1, PTGES3, PTMA, PTN, PTPN13, PTTG1, QPRT, RAB11FIP1, RAB2A, RABAC1, RAD21, RALBP1, RAN, RANBP1, RBBP6, RBM8A, RBMX, RBP1, REXO2, RFC1, RND3, ROCK1, RPL12, RPL13A, RPL22L1, RPL31, RPS27L, RRBP1, S100A10, S100A11, S100A13, S100A14, S100A16, S100A6, SAT1, SCEL, SDC2, SEC13, SELENOW, SEPTIN11, SEPTIN7, SERF2, SERPINA1, SERPINA5, SERPINB2, SERPINH1, SFPQ, SIVA1, SLC4A4, SLK, SMARCA5, SMARCC1, SMC2, SMC3, SMC4, SNRPB, SORD, SOX4, SPARC, SPATS2L, SPDL1, SPINK1, SPINT2, SPP1, SPTBN1, SRP72, SRSF2, SRSF3, SSR4, SSRP1, STAT1, STMN1, SUCLG1, SUPT16H, SVIL, SYNE2, TAC3, TAGLN, TALDO1, TARS1, TAX1BP1, TBCA, TCEAL4, TCEAL9, TCF25, TM4SF1, TM4SF4, TMBIM6, TMED9, TMEM123, TMEM141, TMEM59, TMPO, TMSB10, TMSB15A, TMSB4X, TOMM7, TOP1, TOP2A, TPM1, TPM2, TPM4, TPX2, TRA2B, TSPAN6, TSTD1, TUBA1A, TUBA1B, TUBB4B, UBB, UBC, UBE2C, UCHL1, UPK2, UQCR11, UQCRFS1, USP1, VAMP8, VDAC1, VIM, WWTR1, XRCC5, YTHDC1, YWHAZ, ZFP36L1, ZFP36L2, ZKSCAN1, ZNF638
Column: NIHMS1640257-supplement-1640257_SuppData1.xlsx-markers_S7_non-Unnamed_5
Caption: cells from every time point into populations (Fig. 1a, c, data QC summary in **Supplementary Data 1**)

Genes (441): ACIN1, ACVR1C, AGT, AKAP12, AKAP9, ALDH1A1, AMBP, ANKRD11, ANKRD12, ANKRD26, ANKRD36, ANP32B, ANP32E, ANXA5, AP3D1, APLP1, APLP2, ARF1, ARF5, ARFGEF3, ARGLU1, ARID4B, ARL6IP1, ARPC2, ARPP21, ASPH, ATP2B1, ATRX, B2M, BAZ2B, BCLAF1, BIRC5, BPTF, BTG1, BTG2, BTG3, BUD23, C12orf57, CACNA2D1, CACYBP, CADM1, CADPS, CALB2, CALCOCO2, CALD1, CALM2, CALR, CANX, CAPZB, CBX1, CBX3, CBX5, CCAR1, CCDC34, CCDC88A, CCNB1, CCT2, CCT6A, CD24, CD59, CD63, CDC5L, CDK1, CENPE, CENPF, CENPN, CENPU, CFAP298, CFL1, CHCHD2, CHD4, CHGB, CHRNA3, CKAP2, CKS2, CLGN, CLTA, CLU, CNBP, CNPY2, COPB1, COX8A, COXFA4, CPE, CRYBA2, CST3, CUTA, CYSTM1, DAAM1, DAD1, DDC, DDX46, DDX5, DEK, DHX36, DLGAP5, DLK1, DNAJA1, DNAJC12, DNAJC3, DNAJC9, DNMT1, DSP, DST, DYNC2I1, DYNLL1, ECH1, EEF2, EID1, EIF1AX, EIF3K, EIF4B, EIF5B, EMC10, ENO1, EPCAM, ERLEC1, ERO1B, ERP29, EXOSC8, EZR, FAM204A, FBXW7, FKBP11, FKBP2, FOS, FTH1, FXYD2, FXYD3, GAPDH, GCC2, GCG, GGCT, GGH, GNAS, GNG5, GOLGB1, GSTP1, GTSE1, H1-4, H2AJ, H2AZ1, H2AZ2, H4C3, HACD3, HDAC2, HDLBP, HELLS, HINT1, HMGB1, HMGB2, HMGB3, HMGN1, HMGN2, HMGN5, HMMR, HNRNPA2B1, HNRNPC, HNRNPD, HNRNPH1, HNRNPH3, HNRNPM, HNRNPR, HNRNPU, HP1BP3, HSP90AA1, HSP90AB1, HSP90B1, HSPA5, HSPA8, HSPH1, HTATSF1, IAPP, ILF3, INS, ISL1, ITGB1, ITM2B, JPT1, JUN, KCNK16, KHDRBS1, KIF20B, KIF5B, KIF5C, KMT2E, KRT19, KRTCAP2, KTN1, LARP7, LDHB, LMAN1, LOXL4, LRPAP1, LSAMP, LSM4, LSM7, LUC7L3, MACROH2A1, MAFB, MANF, MAP1B, MARCKSL1, MATR3, MCFD2, MDH1, MDK, MESD, MIF, MIS18BP1, MKI67, MLEC, MORF4L2, MPC2, MPHOSPH8, MRPL14, MRPL27, MRPL51, MYDGF, MYH10, MYO10, MZT2A, NACA, NAP1L1, NASP, NEFL, NEFM, NEMF, NKTR, NOLC1, NOP56, NPC2, NR3C1, NRDC, NUCB2, NUCKS1, NUCLEOLIN, NUSAP1, OCIAD1, OCIAD2, ONECUT2, OS9, OSTC, PABPC1, PAFAH1B3, PAPOLA, PARP1, PCDH7, PCLAF, PCM1, PCNT, PCP4, PCSK1, PDIA3, PDIA6, PGRMC1, PHF14, PHF19, PHIP, PHPT1, PKIB, PKM, PLD3, PLEKHJ1, PLXNA2, PNISR, PNN, POLR2G, POMP, PPDPF, PPIA, PPIB, PPIG, PPM1G, PPP1R1A, PRC1, PRDX4, PRP4K, PRR11, PRRC2C, PRXL2A, PSIP1, PSMA4, PSMA7, PSMC3, PTGES3, PTMA, PTTG1, PTTG1IP, PYY, QPRT, RAB11FIP1, RAB3B, RABAC1, RAD21, RAD23A, RAN, RANBP1, RB1CC1, RBBP7, RBM25, RBMX, RBMX2, RBP1, RDX, REXO2, RFC1, RGS16, RIF1, RNF8, RPL10, RPL15, RPL23, RPL26, RPL27, RPL32, RPL35A, RPL37, RPL38, RPN1, RPN2, RPS19, RPS4Y1, RPSA, RRBP1, RRM1, RSF1, RSL1D1, RTF1, RTN4, SARAF, SARNP, SAT1, SCD, SCG3, SCG5, SCGN, SDF2L1, SEC11C, SEC13, SEC61B, SEC63, SELENOK, SELENOW, SEPTIN11, SEPTIN7, SERBP1, SERPINI1, SET, SETD2, SF3B5, SFPQ, SGO2, SH3KBP1, SKP1, SLC30A8, SLC3A2, SLC7A2, SLC7A8, SMARCA2, SMARCA5, SMC1A, SMC2, SMC3, SMC4, SNRPB, SNRPD1, SNRPD2, SNRPD3, SNRPE, SOD1, SON, SPCS1, SPDL1, SPINK1, SPINT2, SREK1IP1, SRP14, SRSF11, SRSF3, SRSF5, SSB, SSR2, SSR3, SSR4, SSRP1, SST, STIP1, STMN1, STMN2, SUPT16H, SURF4, SVIP, SYNE2, TAX1BP1, TERF2IP, TFF3, THRAP3, TIMP1, TMED3, TMED9, TMEM141, TMEM176B, TMEM190, TMEM59, TMSB10, TMSB4X, TOMM5, TOP1, TOP2A, TPD52, TPI1, TPM4, TPR, TPX2, TSPAN1, TTC3, TTR, TUBA1A, TUBA1B, TUBB4B, TUSC3, TXNDC12, U2SURP, UBE2C, UBE2T, UBXN1, UBXN4, UCHL1, UPF3B, VKORC1, WSB1, XBP1, XRCC5, XRCC6, YBX1, YIF1A, YTHDC1, YWHAB, YWHAE, ZC3H13
Column: NIHMS1640257-supplement-1640257_SuppData1.xlsx-markers_S7_endo-Unnamed_5
Caption: cells from every time point into populations (Fig. 1a, c, data QC summary in **Supplementary Data 1**)

Paper: PMC7744443 (part 4 of 4)
